Source: Rummagene, which extracts columns of genes from supplementary tables. Genes are given as human symbols even where the study used another organism, and not in the table's order.

Genes (7): MMP9, MMP13, CXCL10, CXCL1, CXCL9, VEGFA, CCL4
Column: v1.xml-Table_1-Unnamed_0

Paper: PMC3116228
